Paper: PMC5637314 (part 2 of 2)
Gene lists read by software from the paper's tables and supplementary files (Rummagene). Names were converted to human gene symbols, whatever the organism studied; row order is not kept.

Column: mmc9.xlsx-WT-A_vs_WT-B-Table_S8_related_to_Figure_8_Integrated_analysis_of_H3_IDH1_wild-type_pHGG_DIPG
Caption: calculated by the log rank test (n = 150). See also Figure S8 and **Table S8**  Table S8. Integrated Analysis of H3/IDH1 Wild-Type pHGG/DIPG, Related to Figure 8
Genes (258): NEUROD1, OSMR, F13A1, MAP3K8, PSAT1, BCAN, SIX1, NFIX, FBN1, RAC2, PRICKLE2, RNF128, SGCE, SPARC, JAK3, IL27RA, DOK5, KIAA1958, DLK1, SCG2, TOX3, MARK1, MCTP1, GLCCI1, ENDOD1, CLDN11, PTPRJ, RGMA, SPRY1, GKAP1, RFC3, LZTS1, IL1RAP, MCM10, DAPK1, P4HA2, TES, MCHR1, EZH2, ID2, LRRTM4, TPM1, CTSZ, SCG5, NMNAT2, SCN4B, COL9A3, BDNF, SLITRK4, PHF21B, SALL3, POU4F1, CD1D, TSHZ2, FGF14, IRX1, PCDH19, ITGA1, LRRC4C, ALDH1A3, VSNL1, RFTN2, SORBS2, ARC, INSM1, ELAPOR2, CD274, LAYN, ASCL1, FOXD1, KHDRBS3, NDP, CBS, CDH6, FGFR2, MAN1A1, GNG3, MAMDC2, TPBG, NRIP1, DCBLD2, COL15A1, FBLIM1, COL1A2, PCOLCE, EPB41, IRX2, STARD4, MAN2A1, DSC2, CLEC2B, C1R, L3MBTL4, PROS1, FZD6, C1S, ODC1, TWIST1, DPYD, IL15, COL11A1, CA14, NFKBIZ, A2M, CD59, APOD, CTHRC1, EMP2, APOBEC3G, GMPR, PPBP, RAB27A, HOXD3, PCDHB7, CLDN10, TACC1, ENPP2, PPP1R1A, LMO3, ST6GAL2, LYPD1, GFAP, CAV2, CKS2, NKAIN4, PCDH20, SYT1, CFI, PDIA2, COL12A1, PPP1R16B, SPC25, NFIA, TNFRSF10B, SERPINB1, DAB1, MNX1, SERPINI1, CDC20, PSRC1, HES6, GALNT10, RAB8B, PHGDH, PDLIM4, RFX4, MASP1, C3, CTSC, GZMA, SPATA18, NAP1L2, CH25H, CDCA7, GYG2, RNF217, XKR4, HES5, SIM2, LANCL2, H2AC25, MYCN, LAMA1, GADD45G, OSBPL10, EHD4, PHLDA1, COL8A1, CHGB, PRKCA, NEFH, LRRC17, BCL11A, RAB34, TCF7L1, HOXA10, KCNAB1, DLL1, PDGFD, GIMAP8, MAP3K5, KCNMB2, AHR, IL17D, B4GALT6, PCDHB5, HOXA3, GLT8D2, EGFR, GPX3, TPD52L1, NPAS2, PAM, TKTL1, TIAM1, SGIP1, THRB, AFF3, DPP7, SH2B3, CD74, RBM47, LTBR, SYNPO2, CALCRL, PAPPA, TGFBR2, TNFSF12-TNFSF13, C1RL, RIMS4, TFPI, CKB, EN2, ANKFN1, SELENBP1, UNC5C, TGM2, RASL12, TLR4, ANO4, SOX8, GLIS3, HEPH, LEPR, SOX11, SNCAIP, VAT1L, SPRY4, INPP5F, ME1, NECTIN3, KIF15, HAMP, NCAN, ELOVL7, DUSP1, IGFBP6, PRDM16, GRHL1, HAS2, INHBB, FLRT3, LPAR4, RIMS2, CTSB, BMP8B, BAMBI, NEFM, SYTL2, MFSD6, PCDH9, AMPD3, SEL1L3, COL6A3, GNS, PTGS2, EXO1, RTN1

Column: mmc9.xlsx-WT-A_vs_WT-B-Unnamed_1
Caption: calculated by the log rank test (n = 150). See also Figure S8 and **Table S8**  Table S8. Integrated Analysis of H3/IDH1 Wild-Type pHGG/DIPG, Related to Figure 8
Genes (257): POU4F1, XKR4, TWIST1, ST6GAL2, C1S, PCDHB5, DAB1, APOBEC3G, HOXA10, MCHR1, TNFRSF10B, TIAM1, HOXA3, PRICKLE2, EMP2, LAMA1, C1RL, NKAIN4, PPBP, EGFR, IRX1, DPYD, SPARC, MNX1, DOK5, RFTN2, VSNL1, KCNMB2, RFC3, NAP1L2, SIM2, CD74, GRHL1, OSMR, CD274, MAMDC2, SCG2, TPM1, COL1A2, CALCRL, CHGB, COL6A3, ANKFN1, PRDM16, ASCL1, ELAPOR2, RIMS4, DUSP1, FBLIM1, SERPINB1, PTGS2, SPC25, LYPD1, PHF21B, NEFH, CLDN10, CTSC, ANO4, CAV2, HES6, TLR4, IL15, CKS2, LRRC17, RAB34, SCN4B, PPP1R1A, COL9A3, EN2, SCG5, DPP7, TPD52L1, CDH6, LRRC4C, AFF3, STARD4, SGCE, TKTL1, CTSB, PDIA2, CH25H, PHLDA1, SLITRK4, CFI, PCDH19, RNF217, BDNF, TFPI, KHDRBS3, GFAP, GALNT10, NEUROD1, EHD4, COL8A1, BMP8B, P4HA2, PCOLCE, GLT8D2, HEPH, EZH2, RGMA, A2M, CLDN11, NPAS2, LMO3, GNS, INHBB, IL27RA, MFSD6, KCNAB1, SH2B3, ITGA1, TGFBR2, HES5, VAT1L, GADD45G, PHGDH, PPP1R16B, NDP, GNG3, IGFBP6, SALL3, TSHZ2, FBN1, EXO1, MAP3K5, GIMAP8, SIX1, SPRY4, H2AC25, DCBLD2, FLRT3, LPAR4, OSBPL10, SOX11, TACC1, SERPINI1, KIAA1958, GZMA, TPBG, SORBS2, MAP3K8, NFIA, LTBR, FOXD1, RAB27A, APOD, COL15A1, LZTS1, RTN1, MCTP1, ALDH1A3, ARC, TES, CTHRC1, CA14, C3, TCF7L1, CKB, PCDHB7, RASL12, F13A1, DLK1, MASP1, PSAT1, UNC5C, JAK3, NCAN, RIMS2, MYCN, RAC2, L3MBTL4, MARK1, ELOVL7, PAM, NEFM, BCL11A, INPP5F, DSC2, RFX4, PRKCA, BAMBI, LEPR, SYTL2, FGFR2, DAPK1, TNFSF12-TNFSF13, GLIS3, NFIX, SYNPO2, RBM47, MCM10, HAS2, PDGFD, B4GALT6, THRB, SPATA18, PDLIM4, COL12A1, CDCA7, LANCL2, MAN1A1, FGF14, AMPD3, SOX8, LAYN, SNCAIP, ENDOD1, MAN2A1, NECTIN3, TOX3, ME1, CD59, CD1D, CTSZ, IRX2, ID2, PCDH9, GMPR, HOXD3, DLL1, PROS1, LRRTM4, CBS, RNF128, PAPPA, IL1RAP, EPB41, KIF15, SGIP1, PSRC1, NFKBIZ, TGM2, FZD6, GKAP1, NRIP1, COL11A1, RAB8B, CLEC2B, GPX3, PTPRJ, ENPP2, HAMP, GLCCI1, AHR, GYG2, IL17D, SEL1L3, C1R, SYT1, NMNAT2, INSM1, BCAN, SPRY1, CDC20, ODC1, SELENBP1

Column: mmc9.xlsx-WT-B_vs_WT-C-Table_S8_related_to_Figure_8_Integrated_analysis_of_H3_IDH1_wild-type_pHGG_DIPG
Caption: calculated by the log rank test (n = 150). See also Figure S8 and **Table S8**  Table S8. Integrated Analysis of H3/IDH1 Wild-Type pHGG/DIPG, Related to Figure 8
Genes (243): RAPGEF4, RSAD2, CNKSR3, LIMA1, PAX6, PCDHB5, MID1, RPRM, RCBTB2, OAS2, DPP10, KCND2, SNAP91, LOX, COL11A1, RAB3IP, FABP5, LRRC4C, MYBL1, PHLDA1, HSPB2, NOL4, PTPRE, SYT13, SOX1, CDO1, ELN, PRKCA, RGS20, KITLG, RNF128, ERBB4, RASL12, FGF1, CNTN3, PLLP, BCL11A, PGM2L1, PPARGC1A, PDGFRA, TRIO, NEFM, ITGA9, THRB, FBLN1, OAS1, FBN2, GOLIM4, SUSD5, RNF144A, HERC6, DYNC2I2, KCNMA1, SMPDL3A, DAPK1, TGFBI, LFNG, ASTN2, AFF3, IL33, AZGP1, SLITRK2, MGST1, STEAP3, SOX10, NNMT, LMO1, INHBB, GAD1, IGFBP5, PEG10, EGFR, IL1RAP, TNFRSF11B, HNMT, DNM3, HES1, RNF157, IRX3, KIF5C, ANXA1, TOX, LHFPL4, CALCRL, FEM1C, ST3GAL5, BAALC, VLDLR, MMP16, SLITRK3, STMN2, CDK5R1, STK32B, WNT5A, P2RX7, MFNG, MLC1, FLRT1, FRMD5, EMILIN1, SNCAIP, DENND1A, LUZP2, OCIAD2, GPC5, RAB8B, PCDH9, STAT1, CHI3L1, NECTIN3, ST6GAL2, NNAT, TFPI, BAMBI, HOMER1, SERINC5, IFI44, HOXB7, LANCL2, HOPX, IL17D, TIMP4, GULP1, SCN1A, MEIS1, DSEL, EFNA2, FGF14, PLCB1, RASGEF1A, MASP1, TKTL1, FAS, LRP1B, SELENBP1, IRX5, LY6H, RNF32, RIMS2, KLHL5, BHLHE22, SATB1, AQP4, SGIP1, KHDRBS3, SCN4B, RAB3B, IFT74, B3GAT2, NDP, GPR85, HOXB2, GNG2, CP, GPR37L1, LPL, LMO3, PID1, ELMOD1, BCHE, MX1, OXR1, SFRP4, VASN, ERBB3, ATCAY, CABP7, LYPD1, RGS17, PARP12, GPX3, TOX2, TMOD1, GMPR, RIGI, SORCS3, DAB1, LOXL1, MGMT, SHC3, LRRC17, IFIT3, NPY, RPL27A, BST2, C2CD4A, CAV2, AP1G2, IFIH1, XKR4, SNX10, CTHRC1, INPP5F, PPM1E, STMN4, PCDH20, CLEC5A, ME1, LRRTM2, CRIP1, HAS2, OLIG2, CADM2, MYCN, GBP1, APOBEC3B, IFIT1, SHROOM3, C1QL1, TFPI2, KCNAB1, PRKCQ, PLAAT4, F8, FGFBP3, HOXA3, SYT1, NEFH, B4GALT6, SOCS2, LPAR4, FZD6, BOC, LRIG3, EN2, MATN2, IFI44L, MYO16, GPX8, MX2, IFI6, TUSC1, CNR1, SGCE, ENPP2, CRACD, MYT1, LAMA1, RSPH1, NKX2-2, CLYBL, ZIC1, PCSK5

Column: mmc9.xlsx-WT-B_vs_WT-C-Unnamed_1
Caption: calculated by the log rank test (n = 150). See also Figure S8 and **Table S8**  Table S8. Integrated Analysis of H3/IDH1 Wild-Type pHGG/DIPG, Related to Figure 8
Genes (242): LIMA1, PDGFRA, TIMP4, HOPX, OAS2, SUSD5, TOX2, SFRP4, NKX2-2, IFI44L, HNMT, ITGA9, ENPP2, THRB, SOX10, INPP5F, LFNG, SHC3, NEFM, SELENBP1, AFF3, LRP1B, CLEC5A, MEIS1, SYT1, PLLP, IFI6, TFPI, LUZP2, FGF14, SCN4B, INHBB, BCHE, BCL11A, EN2, STMN4, COL11A1, RIGI, SERINC5, SOX1, RGS17, PHLDA1, ERBB4, FEM1C, MYO16, SCN1A, ZIC1, SGCE, HAS2, PCDHB5, MASP1, LRRTM2, PCSK5, GPX8, MATN2, BST2, KCNAB1, NDP, STMN2, DNM3, RPL27A, SLITRK3, IRX5, IRX3, LPL, FBLN1, ATCAY, PLCB1, FZD6, GOLIM4, CNR1, IFT74, GBP1, PRKCQ, IFI44, CABP7, RNF32, STEAP3, CTHRC1, HOMER1, MYBL1, MID1, RASGEF1A, IL17D, PLAAT4, MGST1, TNFRSF11B, PCDH9, MLC1, KHDRBS3, NPY, IL33, LRRC17, CAV2, ELN, SLITRK2, BOC, NNAT, PTPRE, PEG10, CDO1, EMILIN1, PARP12, CHI3L1, RPRM, ST6GAL2, KLHL5, AQP4, RASL12, CNKSR3, BAALC, SORCS3, SMPDL3A, RIMS2, LPAR4, LMO3, CNTN3, CRIP1, SNX10, ST3GAL5, DPP10, HOXB2, KCNMA1, EFNA2, ASTN2, NECTIN3, PPM1E, FLRT1, PAX6, PRKCA, VASN, KIF5C, LHFPL4, RNF144A, GPX3, FABP5, HSPB2, STAT1, RCBTB2, GAD1, IFIT1, OAS1, LOXL1, FGF1, SHROOM3, OCIAD2, FBN2, NNMT, PGM2L1, DAPK1, CLYBL, F8, KITLG, B3GAT2, DAB1, ME1, GPR85, TKTL1, BAMBI, HES1, TOX, SYT13, GPC5, CALCRL, AP1G2, GNG2, C1QL1, CADM2, LY6H, TRIO, RAPGEF4, MMP16, SNCAIP, STK32B, DENND1A, LRIG3, GULP1, NEFH, OXR1, LRRC4C, HERC6, MYCN, CP, DYNC2I2, CRACD, CDK5R1, IFIH1, FAS, HOXA3, SOCS2, TFPI2, GMPR, IFIT3, LAMA1, GPR37L1, NOL4, MFNG, ELMOD1, SNAP91, C2CD4A, DSEL, MGMT, SGIP1, ERBB3, RNF128, LYPD1, P2RX7, RAB3B, FRMD5, MX2, KCND2, BHLHE22, EGFR, TUSC1, RAB8B, HOXB7, ANXA1, MX1, B4GALT6, RSPH1, WNT5A, RSAD2, PID1, XKR4, LMO1, RAB3IP, TGFBI, RNF157, MYT1, LANCL2, FGFBP3, AZGP1, LOX, VLDLR, APOBEC3B, OLIG2, IL1RAP, RGS20, PPARGC1A, SATB1, IGFBP5, TMOD1

Column: mmc9.xlsx-WT-C_vs_WT-A-Table_S8_related_to_Figure_8_Integrated_analysis_of_H3_IDH1_wild-type_pHGG_DIPG
Caption: calculated by the log rank test (n = 150). See also Figure S8 and **Table S8**  Table S8. Integrated Analysis of H3/IDH1 Wild-Type pHGG/DIPG, Related to Figure 8
Genes (284): DRAM1, COL6A3, RPL31, NOL4, INSM1, GPSM2, LAIR1, CRIP1, C1QL1, BAALC, GALNT4, TWIST1, TPBG, APOBEC3G, TLR2, CDK5R1, CARD6, DPP10, IFIT3, TNFRSF11B, PAPPA, NT5DC1, C3AR1, MX2, LILRB2, VGF, SOX10, ANXA4, SERPING1, KCND2, PCOLCE, EFNA2, CH25H, OLIG2, TNFSF12-TNFSF13, CASP8, PPM1E, ARPC1B, RNASE1, BHMT2, OSBPL10, HES6, SALL3, TNFRSF10A, CDH4, HES5, GAS1, APOD, FZD1, CD52, PCSK5, GSN, COL1A2, CCL2, TREM1, RAB34, MMP14, RSAD2, SNCAIP, GALR1, RAB33A, CPVL, SEL1L3, ACTN2, UTRN, DAB2, CDH1, C1RL, BCL7A, PLBD1, SFRP4, SELENOP, SOX2, DNM3, GZMA, TMSB15A, COL15A1, JAK3, C1S, CD14, COL13A1, DLL1, ZMYND12, NNMT, HEPH, APBB2, NOVA1, EGFR, LPAR6, HERC6, MDFIC, POSTN, GADD45G, DPYD, DLL3, ICA1, IGFBP6, C1R, CDC14B, TGFBI, VASN, IL15, COL8A1, APOL1, DACH1, NETO1, ECM2, SHC3, TPM2, ALPK1, CCND2, APOBEC3C, CLGN, CDKN2A, PLAAT4, LTBP2, VAT1L, HNMT, IRX3, LYZ, BCAN, CD2, IFI44, BICC1, TSPAN12, CARD16, TLR4, SPATA18, CD74, NFKBIZ, DDX60, MARK1, GNG4, PDGFRA, KIAA1755, ITPR3, SLA, TGFBR2, FBLN1, BNC2, KDR, SHROOM3, OPLAH, EHD4, ELAVL4, RTP4, MAN1A1, MICALL2, ALDH1A3, FGF1, CITED1, RRAGD, SIX1, ZIC1, CLDN11, ANO4, RARB, COL9A3, TCIRG1, EMILIN1, PID1, SDC2, COL12A1, AMPD3, DDB2, C3, CD274, GALNT13, TNFSF4, MAP3K8, CCR1, CD69, MATN2, MX1, F13A1, DHRS3, CABP7, SCG2, TNFAIP8, DOCK2, SORCS3, FAS, RTN1, TNFRSF10B, ARC, CAST, CLDN10, IRX1, SLIT1, BST2, ASCL1, WNT5A, REEP1, PAM, TOX3, SERPINB1, SYTL2, CXCR4, CRB1, COLEC12, CHI3L2, NFE2L3, CDCA7, GAD1, RASGRP1, MYBL1, OAS1, MAMDC2, STMN4, SIDT1, COL5A1, OAS2, PMEPA1, CASP1, LHX2, STAB1, TIAM2, PLS3, ADA2, CDKN1A, LTF, TRPM3, BCHE, PDLIM4, RAB3B, SULF1, FBXL16, THBS1, NIPAL3, MYO16, MCM10, CHD7, KIAA1958, FLRT1, CP, IFI30, C2CD4A, IFITM3, ITGA1, COL21A1, TCEA3, ANXA1, GLCCI1, NKX2-2, CDH6, PDGFD, CCR5, RARRES1, LMO1, LTBR, SCG5, SOX8, GLT8D2, PTPRC, LHFPL4, NGFR, ANGPT1, MAP3K5, GLIPR1, KYNU, RAB3IP, PITPNC1, SNAI2, RPL27A, ICAM1, GBP1, RAB11FIP1, CFI, SEZ6L2, THBD, DNAJB5, LEPR, NXT2, STC2, PLXDC2, IFI6, GRIA1, GPX8, KCTD12, GBP2, NIPAL2, FBN1, GPR183, ZDBF2

Column: mmc9.xlsx-WT-C_vs_WT-A-Unnamed_1
Caption: calculated by the log rank test (n = 150). See also Figure S8 and **Table S8**  Table S8. Integrated Analysis of H3/IDH1 Wild-Type pHGG/DIPG, Related to Figure 8
Genes (283): MAP3K8, PLAAT4, TPM2, KDR, SHROOM3, NIPAL3, OPLAH, CCR5, CFI, NKX2-2, KYNU, IFITM3, C1S, DPP10, GPX8, CLGN, HNMT, GBP1, LTBR, PDGFRA, CP, SLIT1, APOL1, IL15, CHI3L2, OSBPL10, TNFAIP8, THBD, LTF, PDLIM4, RARRES1, NNMT, TNFRSF10B, COL13A1, C1R, KIAA1755, VASN, IFI6, CARD6, PID1, BICC1, TSPAN12, ALDH1A3, GRIA1, PDGFD, MCM10, SCG5, TWIST1, CDK5R1, NT5DC1, NETO1, STAB1, IGFBP6, BHMT2, HEPH, MAMDC2, REEP1, TOX3, BST2, VGF, SORCS3, SCG2, CD14, COL1A2, C1QL1, C2CD4A, CASP8, KCTD12, LMO1, GAS1, ZDBF2, TNFRSF11B, ANO4, CCR1, FZD1, MYO16, GPSM2, PTPRC, COL15A1, TIAM2, NOL4, SNCAIP, NFE2L3, BCAN, ACTN2, MYBL1, RAB33A, SOX8, MX2, MX1, PAM, CDKN1A, CAST, SLA, SIX1, KIAA1958, INSM1, HES5, CCND2, CCL2, TLR4, STC2, ARC, GSN, OAS2, PMEPA1, COL8A1, ALPK1, PCSK5, COL5A1, DOCK2, ZIC1, CABP7, RAB11FIP1, AMPD3, FBLN1, APOBEC3G, FBN1, GNG4, OAS1, NIPAL2, APOD, RTN1, DAB2, TGFBI, ASCL1, SHC3, IFI30, VAT1L, IRX1, ANXA4, RARB, SERPING1, STMN4, TLR2, RRAGD, DPYD, IRX3, ARPC1B, SDC2, RPL27A, CH25H, TPBG, DHRS3, SULF1, TNFSF12-TNFSF13, PPM1E, CD2, CDC14B, NOVA1, GAD1, DDB2, C1RL, PCOLCE, ELAVL4, ANGPT1, JAK3, COL9A3, RAB3B, COL6A3, SOX2, GLT8D2, F13A1, EHD4, FAS, TREM1, ICA1, GPR183, SEZ6L2, LYZ, CRIP1, CD274, TGFBR2, CDCA7, CLDN11, MAN1A1, EMILIN1, BAALC, BCL7A, OLIG2, PLS3, UTRN, FLRT1, SERPINB1, GLCCI1, POSTN, GALR1, MICALL2, ECM2, GBP2, APBB2, BNC2, KCND2, PLXDC2, HERC6, GADD45G, SFRP4, CARD16, GZMA, DRAM1, ITGA1, SNAI2, RAB3IP, CDH1, NGFR, FBXL16, CLDN10, SELENOP, DNAJB5, PLBD1, DLL3, MDFIC, SYTL2, IFIT3, CD52, TCIRG1, CASP1, GALNT13, TNFSF4, TCEA3, GALNT4, COL12A1, ZMYND12, CPVL, CHD7, RTP4, DLL1, RNASE1, CD74, RSAD2, LILRB2, SEL1L3, APOBEC3C, IFI44, MATN2, CXCR4, SOX10, LTBP2, PAPPA, CITED1, LHX2, ICAM1, FGF1, TNFRSF10A, ITPR3, NFKBIZ, RPL31, HES6, WNT5A, EGFR, CDH6, MMP14, NXT2, SALL3, MAP3K5, COLEC12, THBS1, LHFPL4, PITPNC1, ADA2, C3AR1, LAIR1, MARK1, CDH4, RASGRP1, CDKN2A, EFNA2, LPAR6, CD69, TRPM3, RAB34, DDX60, COL21A1, ANXA1, GLIPR1, BCHE, CRB1, SPATA18, TMSB15A, LEPR, C3, SIDT1, DNM3
